Source: Rummagene, which extracts columns of genes from supplementary tables. Genes are given as human symbols even where the study used another organism, and not in the table's order.

Genes (351): AASS, AATF, ABCB8, ABCC10, ABCC5, ACACB, ACVR2A, ADAM21, ADAMTS2, ADRA1A, AGAP3, AGO2, AGO3, AHNAK, AHNAK2, AKAP13, AKAP8L, AMD1, ANKHD1, ANKMY1, ANKRD30BL, ANKRD50, AOPEP, APC, APOBEC3G, APP, AREL1, ARFGEF3, ARHGEF26, ARID1A, ARID1B, ARMC2, ARSI, ASPM, ATP2A1, ATP7B, BBOF1, BCL9L, BCLAF1, BDKRB1, BEND3, BIRC5, BMPR1B, BNIP1, BRD2, BRD3, BRD4, BTN2A1, BUD13, C19orf25, C19orf44, C1RL, C4BPB, CALHM1, CAMK2D, CAMKK2, CAND2, CCDC69, CCP110, CCZ1B, CDC42BPG, CDCA5, CDS1, CDYL2, CHD4, CHPF2, CLMP, CMAS, CNOT12, CNOT3, COMMD2, CPE, CPNE8, CSKMT, CTNNB1, CYP4F2, CYP7B1, DCN, DCPH1, DCTPP1, DDHD1, DDX60, DGCR8, DHX29, DICER1, DIP2C, DLD, DNAAF2, DNMT1, DOCK4, DST, DYNC1I2, DYNLRB1, EEF2KMT, EFNA5, EGFR, EIF2B3, EIF2B5, EIF3J, EIPR1, EMC2, ENOSF1, EREG, ERF, ESPN, F10, FAM47A, FANCA, FBXW7, FCHSD1, FDXR, FGF11, FGF22, FH, FLNB, FOXO1, GABBR2, GCAT, GIMAP6, GLE1, GNAS, GNRH2, GPC2, GPR183, GREM2, GRIK2, HAGH, HIPK1, HNF1B, HNRNPH1, HNRNPK, HPS1, HSP90AB1, HUWE1, IDH1, IER5L, IL20RB, ILDR2, IRS2, ITGAL, KCNJ1, KDM5A, KIAA1191, KIF17, KIF4A, KIF7, KLK6, KNG1, KRAS, LCP1, LDOC1, LIMCH1, LMBR1, LRBA, LSAMP, LSM11, LY75, LYSMD3, MAD2L1BP, MAGEC3, MAP3K20, MARCKS, MDGA2, MEF2C, MEGF8, MGA, MIA2, MIB1, MINK1, MISP, MLXIP, MMP16, MMRN1, MORF4L2, MPZL2, MRPL22, MRPL55, MRPS26, MS4A8, MTDH, MTHFD1, MTIF2, MTO1, MTOR, MUC4, MYH11, MYO3B, NAA35, NBPF10, NBPF11, NBPF12, NBPF14, NCOR2, NDUFS8, NFKBID, NGDN, NGEF, NLRP1, NLRP3, NMRAL1, NOTCH1, NOTCH2, NPIPB6, NRAS, NSUN2, NT5C3A, NUMA1, NUMBL, OGFR, OSMR, PAQR4, PBX1, PCDH12, PCNX3, PCSK7, PDIK1L, PGK1, PGS1, PHF23, PHKB, PHTF2, PIGK, PIK3CA, PIK3R1, PIWIL1, PKHD1, PLCG1, POSTN, POU2F2, PPP1R13L, PPP1R17, PPP1R9B, PPP6R1, PPP6R3, PQBP1, PRKD3, PRODH, PRRC2C, PTPRG, PUF60, PUS7, QPCTL, RAB3GAP1, RAB3IP, RAF1, RALGAPB, RAPGEF3, RASGRF1, RBM28, RBMX, RBMXL2, RCHY1, REC8, REL, RETSAT, RIF1, RNF10, RNF145, RPGR, RPTOR, RTN3, RUNX2, RWDD2B, SACK1H, SALL2, SCML4, SDE2, SEC23IP, SENP3, SETD1A, SETD1B, SFSWAP, SH2D4A, SHANK1, SHROOM1, SHROOM2, SIGLEC10, SLC12A7, SLC12A8, SLC2A2, SLC30A1, SLC35H1, SLC4A2, SLF2, SMAD3, SMAD4, SMAP2, SMCR8, SMG7, SMPD3, SORL1, SOWAHB, SP4, SPEG, SQSTM1, SS18, STAB2, STXBP3, SVIL, SYBU, TAF1C, TAF2, TCF3, TCF7L2, TCHH, TEK, TFE3, TFPI, THEM6, TLR9, TMBIM4, TMEM176B, TMEM230, TNFAIP2, TP53, TPP2, TRAF3, TRAF3IP2, TRERF1, UBE2S, UBR4, UGGT2, ULK4, USP20, USP26, USP48, USP53, VPS13C, VRK3, WAC, WASHC1, WASHC5, WBP2, WDR64, WSB1, XPO5, XRN1, XRRA1, YARS2, YBX1, ZAN, ZCCHC7, ZDHHC5, ZFTRAF1, ZNF117, ZNF280A, ZNF48, ZNF607, ZNF646, ZNF829, ZYG11B
Column: Table_1.xlsx-Tab_S5_VacMut_UC-Unnamed_2
Caption: enrolled patients, the treatment scheme and clinical response of personalized vaccines were summarized in **Supplementary Table S1**  Click here for additional data file

Paper: PMC9559398
